Paper: PMC6522933
Source: Rummagene, which extracts columns of genes from supplementary tables. Genes are given as human symbols even where the study used another organism, and not in the table's order.

Column: mmr-19-06-4906.nxml--Gene
Caption: we assessed the mRNA expression of IL-17 family members in different lung cancer datasets. **Table II**  Expression status of IL-17 family at the transcriptional levels in different lung cancer datasets (Oncomine database)IL-17AIL-17BIL-17CIL-17DIL-25IL-17F
Genes (5): IL17B, IL17F, IL17C, IL17D, IL17A
